Paper: PMC12257441
Gene lists read by software from the paper's tables and supplementary files (Rummagene). Names were converted to human gene symbols, whatever the organism studied; row order is not kept.

Column: JOCD-24-e70351.nxml-TABLE_2-Target_genes
Genes (5): COL1A1 EGF IGF1 ELN IGF1R
